Paper: PMC10576492
Source: Rummagene, which extracts columns of genes from supplementary tables. Genes are given as human symbols even where the study used another organism, and not in the table's order.

Column: peerj-11-15475-s008.csv--Target
Caption: Raw data of qPCR  Click here for additional data file
Genes (5): NDRG1, TP63, MIA, CD24, KRT15

Column: peerj-11-15475-s001.csv--gene_name
Caption: with missing probes, we obtained 100 ARGs that are common genes in both databases (**Table S1**)  100 genes-input  Click here for additional data file
Genes (100): ROR1, CSF3, PRKCA, CASP8, SLPI, JAG1, TAGLN, SOX9, BRCA2, ITGA2, PTHLH, IL1A, TPM1, COL17A1, SFRP1, VSNL1, NMU, PLAU, THY1, S100A9, ETS1, ICAM1, MST1, SERPINB1, PTPN3, ABHD4, CEACAM1, NRP1, SERPINA1, BCL2L11, BIN1, PTGS2, IGFBP3, JUP, CD24, NDRG1, MMP9, SFN, IRF6, LPAR1, SRGN, EGFR, CXCL8, BMP2, TNFSF10, RHOD, CDH2, KLF4, FN1, XDH, CSF2, FGFR1, CDH1, CDH3, IL1RAP, ADAM12, BIRC3, ITGA6, F3, LAMC2, ITGB4, KRT14, LGALS8, LAMB3, SIRPA, SERPINE1, IVL, ARHGDIB, MMP2, CDKN1B, HMOX1, LAMA3, MDM2, SDC4, SRSF3, IL1B, TGFB1, CD44, TWIST1, CTTN, MST1R, MAOA, KRT15, FOSL1, NOS2, TP63, S100A7, CXCL1, CXADR, WNT5A, STAT1, WIPF1, KLF5, KRT18, L1CAM, S100A8, MIA, CEACAM6, SKP2, PPARG
